Gene lists read by software from the paper's tables and supplementary files (Rummagene). Names were converted to human gene symbols, whatever the organism studied; row order is not kept.

Genes (27): IL9R VCAM1 HBB GIT2 GRIN1 CBFB HOXB1 PIK3CG EPHB2 CPM MUC5AC PDPK1 EPHB3 EFNB3 CCR1 GATA2 IQGAP1 EIF4B CIB2 FANCA DDX3X NPPA IL13 HBA1 ARF6 MYH11 SON
Column: v1.xml-Table_1-GeneSymbol

Paper: PMC2925024
